Paper: PMC8489123
Source: Rummagene, which extracts columns of genes from supplementary tables. Genes are given as human symbols even where the study used another organism, and not in the table's order.

Column: jcav12p6507.nxml--id
Caption: performed on acquired methylation-driven genes to identify genes associated with prognosis in PDAC. Table **2**  The result of univariate Cox analysisFOXI2CHL1SOX17KRT19LIPHSOWAHCMYEOVNFE2L3LINC01475ID4CHATAC005498.3CHODLNKX2-3ZNF730KCNA3ZNF382ZSCAN18CERS3-AS1LINC01197NCAM2S100A16SHEIRF4
Genes (20): CHL1, SOX17, SHE, IRF4, NKX2-3, ID4, FOXI2, ZNF730, KRT19, ZNF382, ZSCAN18, NCAM2, SOWAHC, LIPH, CHODL, MYEOV, KCNA3, S100A16, CHAT, NFE2L3
